Paper: PMC6718408
Source: Rummagene, which extracts columns of genes from supplementary tables. Genes are given as human symbols even where the study used another organism, and not in the table's order.

Column: 41467_2019_11884_MOESM6_ESM.xlsx-TAD_genes_ST-EPN-YAP1-Unnamed_5
Caption: transcriptional functions are associated with activation of cis-regulatory DNA elements, such as enhancers and super-enhancers20,**3**  Supplementary Data 3
Genes (126): LASP1, SCAMP2, ME3, LMX1A, DIP2C, PNMT, CNOT12, MFAP4, STARD13, KLF5, FNDC1, NKAIN3, LRP5, MFHAS1, COL26A1, CLDN1, CXCL12, PELI2, LIPG, GDF6, IPO9, KCNQ4, PARD6B, TGM5, SULF1, NEBL, KMT5B, KCNB1, MYH10, CITED4, S1PR3, TNXB, STX17, PRAG1, DMRT3, MKX, RAB18, NAV2, KCNH1, WLS, RNPEP, PIK3C2B, GALNT18, ANK1, ACAA2, NR4A3, PLPP3, ODAD2, HOPX, RND3, ZFAND3, COL5A1, PAQR3, ADAMTS16, IQCN, WDPCP, GATA6, C8orf34, LDLRAD3, ZNF516, NDEL1, SNTB1, ATOH8, LPAR6, AGAP1, PALLD, UGP2, NTRK3, EFNB1, ADCY9, BMP2K, KLHDC8A, ADRA1A, ARL4D, ADCY2, SLC16A12, PER2, SLX9, PDLIM3, IKZF2, IFT57, SYNPO, CAMK1D, AOPEP, RAMP3, LINGO2, UBE2E2, ST3GAL5, PKP4, IFNE, PRKD1, LRRFIP1, TCF7L2, WWC1, LMCD1, POU2AF3, PDE1C, TLN2, ST3GAL1, GADD45A, TNS3, KIFC3, NEDD9, PRSS23, DLC1, ABLIM1, BNC2, CHKA, KTN1, MAST4, ADAMTS9, NDRG1, TPM1, KLHL29, GALNT17, RBM43, SLC34A2, FGD3, CPEB4, ERBB4, GAS7, NFATC2, NTN1, PDS5B, EFNB2, ITM2B

Column: 41467_2019_11884_MOESM6_ESM.xlsx-TAD_genes_ST-EPN-RELA-Unnamed_4
Caption: transcriptional functions are associated with activation of cis-regulatory DNA elements, such as enhancers and super-enhancers20,**3**  Supplementary Data 3
Genes (593): SLC6A6, NPRL2, IBA57, NEUROG2, IDUA, KCNA3, CHAC2, ZC3H18, ZMIZ1, FZD2, LPCAT1, SELENOI, ZNF185, TOMM40, DDRGK1, CTBP1, GPER1, USP10, LHX2, CASKIN2, PANK4, NADK, PHYHIPL, ADAP1, PWP2, CACNA1C, UBE2G1, FGFRL1, NEK6, ATXN2L, PDIA6, IGFBP4, SRSF1, L3MBTL4, UVRAG, KIF3C, CSNK1E, EBF4, IDH3G, ASB1, AURKAIP1, FAM184B, RER1, CBX2, TBC1D16, ADGRL2, ABCD1, ZNF608, CBLN4, MERTK, RUNDC3A, B3GALT6, PLOD1, PIGW, SLC9A3, KCNJ4, NKD2, LSS, TIFA, ZNF691, SSTR2, PMP2, AP2A2, TMEM250, GLUL, GABRA3, C3, LFNG, KCNAB2, EVL, BSN, GDF10, MED11, ATAD3B, PHAF1, CHD5, PIEZO1, RNPEPL1, UBAC1, KDM4B, DSN1, BRD9, MVD, MEST, FAAP100, NCAPG2, PLEKHO2, TRADD, BRSK2, DPYSL4, AKT1, VAV2, TRIB1, FGF18, KCND3, ADAMTS4, TPSB2, LYPD6, ERBB4, IL1B, STK10, UBE2J2, MUC2, COX10, NUBP1, SLC22A23, STAM, NCAPG, MIDEAS, PCBP3, TMEM74B, SCARA3, KCNH1, BRAT1, SP5, GNB1, TTYH3, PLIN3, UBIAD1, SGMS1, TMEM200C, TMEM132C, DIP2A, MAPK4, CA11, SLC6A11, PPP1R14A, ZFPM1, LAMTOR5, SLC35H1, RNF207, ATXN7L3, SMIM15, LIF, ECEL1, INSR, PLCB1, GMEB1, ADGRA2, MATN3, IL4R, TMEM115, TMEM97, TLCD5, TMEM200B, ITGA9, NXN, PPP2R5C, ACSF3, AIMP2, TRIP10, GEMIN7, CDKN1C, TAF5L, CPTP, KIF26A, PRSS56, CAMSAP3, KSR2, VSNL1, WSCD1, SDF4, CEP68, ARHGAP45, SLC4A3, ACER3, VPS9D1, HYAL2, CUX2, PTP4A3, PDE6D, BSG, C2CD4C, MANF, GALNT2, NAPG, CCDC167, AMZ1, BRI3BP, TBX3, PRKN, GPR85, KCNC4, CAMSAP1, SAFB, RMC1, NFATC1, PDE10A, WBP11, GSC, IQCE, TNS1, FAM43A, LAMC3, ZNF532, TMEM87B, KCNQ3, HIGD1B, CCSER1, FJX1, ZFHX4, ZNF598, GPRIN1, PRXL2B, FHDC1, GPR153, CDC45, GFRA1, CHLSN, KDELR3, CSMD2, PCGF3, NSDHL, PLCH2, TIPE1, PPFIA1, ALAS1, CYP27C1, COL4A1, SPRY4, STK39, METTL1, UQCC4, APEH, TSKU, SHB, RABEP2, SLC25A39, RTN2, KRT10, ADAMTS2, PMS2, TLE1, RNF185, DLL4, CMIP, NRP2, TFAP2C, ANKFY1, HSPG2, PWWP2B, PGF, PCDH8, SLA, SYT7, UNC5A, LRRC32, ZNF728, CENPA, ARL6IP5, OTOF, MGLL, DNAJA3, HMG20A, RPL36, RPS2, ANKRD11, RPIA, KCNK3, TMC6, XRCC3, CACNA2D2, TICRR, CHMP1A, ATP5F1D, ST8SIA2, ZBTB18, TRPV3, BTG2, GATD3, GPR4, CBX4, PBX3, RARA, DOCK1, TGM2, CLASRP, TNFRSF18, B3GALT1, SBNO2, PTPRS, BIRC6, DNAJC17, PKDCC, CCDC137, ZNF676, HPCAL1, WDR20, PCDH1, POLR2F, NOS1, ATP11A, ZNF710, SDSL, TWF2, RAP1GAP, CACNA1H, SRSF4, RASGRP1, SLC12A7, LZTS1, ARHGAP4, DDB2, ASIC2, ITPA, SDC1, DPYSL5, TTC27, TAF12, CDCA4, FADD, ELMO2, CSGALNACT1, TSPAN17, ADGRG1, DOLPP1, SRPK3, DISC1, SOCS3, TBX1, GPC1, COL6A1, QRICH1, MCUR1, VAV1, DISP3, TAFA5, ZNF423, SMPD4, KLHL17, YTHDF2, DVL1, QSOX2, CAMK2N1, PODXL2, OLFM1, SEMA3F, SIK1, TNFAIP2, CYB561D2, WDR82, RRM2, SHTN1, SPNS2, UNKL, CLU, PLAUR, CACNA1I, CDT1, PC, MIIP, JAG2, SMC6, SMAP1, HES4, CCL7, RBPMS2, JAKMIP3, ANKRD65, INPP5A, WNT3A, TLX1, MIDN, PARVA, SEMA6A, LYST, TMEM132B, TELO2, AFMID, HDAC4, LMAN2, FRMD4A, MAPK8IP3, MRPS2, SACK1G, SLC26A11, ACP2, KCNK10, PPP1R37, GAREM2, L1CAM, SLC8B1, ZNF408, PLPP7, COA8, SLC30A6, UBE2I, NDST1, WNT11, DDX52, MAD1L1, AFAP1, MATCAP1, DACT1, ALPL, MIER2, SLC25A51, MCF2L, MCM2, EME2, ITPRIPL1, DDX41, COL6A2, UBE2QL1, SLC35E4, RASL11B, ICOSLG, TSPAN4, MEGF6, ATP8A1, CTU2, BAP1, PID1, NUBP2, RHOB, MICALL2, GAD1, DNER, RGS16, SLC67A2, PIP4K2B, ZNF195, WIF1, PLXDC2, WNT5A, RSPO4, RTL1, COX19, SACK1D, MTSS1, FAM161B, CA8, ARL16, SEMA5A, EMC6, TGIF2, NCOA5, PTHLH, EIF4EBP1, TBX5, LINGO1, TMED9, MYL12B, RRP1B, ATP6V1C2, PNMA1, ADAM33, EPAS1, LTBP1, SSR4, DLK1, OSBP2, SPAST, KBTBD12, ARHGAP1, ADCY5, SAP130, TK1, NDUFAF2, DRAXIN, VWA1, MAGI3, SLC6A3, DCLK2, COL18A1, HYAL3, TOLLIP, GINS2, MAP1LC3C, ARHGEF3, LAMA3, TCF20, NGF, TOM1, DGKQ, CHSY1, NECTIN1, MTCL1, TMTC4, ADAM12, MXRA8, COL4A2, PCDH12, FCHSD1, HES5, SERPINH1, CDH22, PEMT, KAZN, CBX8, CCDC6, MYO3A, ELFN1, IL1RN, JARID2, FCER1G, DELE1, SEMA6B, SLC7A10, RGS14, ARAP3, KLHL42, THAP12, CACNB1, APCDD1, ADRA1D, TSC2, ADSL, SDS, CCNG1, MXD3, MAEA, POC1A, YIF1B, INTS11, KLHDC8B, EHD3, DPP9, MFN2, FASTKD1, ATAD3C, TCF25, RAB1A, EPHB2, LMO1, ST8SIA4, SGIP1, NEFH, INTS1, KCNK6, PRELID1, MAPKAPK3, INHBB, CTTNBP2NL, TRAPPC2L, YKT6, NRP1, SORCS2, SALL3, DGCR2, AGPAT3, LMO4, SSBP3, PFKL, SLC35F6, DIO3, SPATA6, WRAP73, FNDC10, CCDC43, ZNF257, B4GALT7, MFNG, CASZ1, GRHL3, TSNARE1, LRRC3, ELN, TP73, AGRN, XXYLT1, MYO7A, GLIS2, SRD5A1, ZNF521, ERC2, CISH, HES3, TAFA2, RRP1, TRPM2, TSPAN7, NOC2L, ASTN1, MTHFR, HS3ST3A1, DLG5, BACH2, EIF4A3, GUK1, CBFB, CAMK2B, QKI, OSTM1, UBA3, GRK6, ACOT7, HTRA3, MED10, TRIP13, A4GALT, MAD2L2, TMUB2

Column: 41467_2019_11884_MOESM9_ESM.xlsx-YAP1_RELA_DEGs_mice_human-Human_Gene
Caption: and TEAD TFs. Indeed, we confirmed that expression of TEAD-mediated YAP1 targets, CTGF and CYR**6**  Supplementary Data 6
Genes (352): NCAN, FLRT1, COL1A1, TRMT10A, PKHD1, SEMA4F, HOMER2, STRN, CCND1, DLK1, SRPK2, FEZ1, GPCPD1, NINL, DENND1B, MYO1E, MYOF, ADCYAP1R1, CNTF, ECSCR, NRXN2, PDZRN4, JAM2, DBI, MYH11, RETREG1, NCS1, TSPAN15, H4C11, DDAH1, GALNT3, TPM1, MYADM, GLI2, ABTB2, DGKK, LIX1, FREM2, DDB2, VWA1, GSN, TRIB2, GABRB1, TMEM255A, ELN, ANKRD37, AXIN2, INPP4B, RAP1GAP, MYCBP2, ARHGDIA, NOTUM, SLIT3, CCND3, BBS4, CLTRN, SMOX, ENAH, GPR155, ITPK1, SH3BP5, PARP14, CDH22, TMEM139, CAPG, ZNF423, ADAMTS9, CLN8, GABRA3, PTN, WSCD1, ABLIM1, ACTC1, GPR39, TIPE1, CRYAB, CROCC, HSPA12A, CLEC14A, ZIC2, KRT18, EMP1, DDX54, MAN1A1, NLN, MPPED2, SOX5, CFAP410, KCTD9, KIF26A, PKP2, RNF114, COL9A3, NUDT21, SAPCD2, DPYSL4, SEPTIN11, SLC38A5, DTX1, SLC6A11, EPAS1, LRRC17, DDIT4, PLEKHG5, HERC6, ABHD16A, OAZ2, CAST, CLU, BCL9L, BCAR3, KLHDC8A, KIAA2013, PTPN14, STK35, CASP1, ME3, STMN4, CABP7, SEMA7A, GPHN, LIMK2, IRS2, S100A10, SPATA6, ASTN1, TEX15, KLF12, NEXN, VAT1, SPRY1, DRP2, ZNF536, CA11, UNC5A, SYNPO2, NOG, PPP1R13L, TLE1, PIK3R3, LIMCH1, TBX3, PLCB1, EPHB2, MACF1, LYSMD2, AIM2, SAMD4A, PSD2, ASCL1, CPEB1, THSD7A, COL18A1, ATP2B2, ARPC1B, ACTN1, FAM171B, POLR2B, PYCR1, NRXN1, CACNA2D2, KIAA0408, CHRNA7, MARCHF3, IRS1, PRSS23, TJP2, PDGFRB, PDE8B, B3GNT5, PLEKHA7, CLDN5, LHX2, SEC63, HDLBP, EPN2, INHBA, BMPR1B, KALRN, SLK, OTUD4, EGFL7, CLIP1, BANK1, TNK2, FLYWCH2, IRF6, SACK1D, SPHK1, SDC1, COL3A1, EPS8L2, SH3BP4, ZNF462, SPTAN1, FBXL7, GIMAP8, TNFSF10, MDK, CRYM, CBX6, RRAS2, LEF1, LSAMP, PLEC, CD82, NEDD4L, TBX1, RBM20, SHROOM3, ANXA11, NPR3, EYA4, DUSP14, ITM2A, LFNG, PLXNA1, ST6GALNAC3, PCSK5, MAPT, UTRN, KLF5, AJUBA, FLNB, LRATD1, CLDN1, CKB, RAB13, ITGA9, PPFIBP1, GDF10, PRR5L, ELOVL7, NUAK2, AHNAK, FGFRL1, B3GALT1, C5AR1, SLC1A3, SLC12A2, CITED2, LOXL4, PALLD, CSPG5, CKAP4, TTYH1, ZFPM2, PIK3R1, LIPG, ABHD15, PERP, OLFM1, SDF4, CCN1, KCNA2, SCARA3, RAB11FIP4, RAB33A, DRAXIN, CAMK2N1, FAM167A, CSNK2A2, ISOC1, AK1, WWC2, EFNA2, TCF4, KRT7, GCH1, SCG3, CYP4F3, VAPB, IGF2BP3, TMEM132C, SVEP1, CLSTN2, ANXA3, JPH2, PAWR, SEMA3A, SGPP2, CNIH4, PLXDC1, INKA2, TXNIP, DSEL, STOX2, PHYHIPL, LMO1, COL8A2, SLC4A4, CUX2, ARHGEF3, MAFG, SPATS2L, MTARC1, KRT80, GPR146, PTPRS, MAPK8IP1, MFAP2, MPDU1, RORB, INTS6, TXNRD3, DLC1, ARL5A, HMX1, VASH1, PARD3, KIAA1217, CLEC5A, KIF1B, DIO2, CLDN10, PRRG1, IQGAP2, DAPK1, TREX1, DMXL1, TGFB2, CCN2, NRCAM, DOC2B, ABCB1, LHX9, FHL1, DCX, ELAVL1, SRPK3, VPS13A, TPM2, PIP5K1B, RPRM, SPTBN1, CSGALNACT1, JUND, FOXP1, APBA2, VASN, CA2, NTF3, FZD5, SLC49A4, PARD6B, LAMA2, NRG1, TSPAN33, RIMS3, CDKL1, ANKRD1, ADAMTS2
